Paper: PMC6085761 (part 2 of 2)
Gene lists read by software from the paper's tables and supplementary files (Rummagene). Names were converted to human gene symbols, whatever the organism studied; row order is not kept.

Column: 13059_2018_1492_MOESM5_ESM.xls-Gene_list-Conserved_cUMRs_genes
Genes (877): MAP4K3, SUCO, P4HA1, SYNCRIP, CASZ1, RIPK2, BRD3, LAMA5, ZBTB2, GART, DLG4, TJP1, NIPSNAP3A, STAG1, TBXAS1, SLC39A10, DACT1, H2BC21, DIPK2A, NAP1L4, ZNRF1, SPAG9, YWHAG, MEF2D, CITED2, SERTAD2, ARRDC3, METTL4, DIDO1, ZNF367, CAMK2D, MIDN, HSPE1, DDIT4, NEK7, ENAH, RBM39, LIN54, H3-3A, ATG3, TUBB, GAREM1, TENT4A, PPM1D, DDX5, APMAP, TMEM129, PRKCE, YY1, GPBP1, PCBP1, KLF10, ANKRD17, AMD1, CMIP, TEAD2, PIK3R3, NR1D1, GALNT7, GRHL1, PGAP1, CSNK1A1, RAI14, PDE4DIP, CHD3, NADK2, MYB, BET1L, ANP32A, USP22, RAB10, GLI1, MAP3K11, TBCC, RPRD2, IER5L, APP, RAB24, SPHK1, HSPA8, MARK2, ETV4, RNF19B, TNRC18, LTAP1, FBXO5, CCDC92, RANBP9, HMGB2, YES1, PIM1, ING2, CRY1, ITM2B, RFX2, TBC1D10B, HDAC4, MIEF2, ARHGEF12, BAZ2A, CCNK, PPP1R2, E2F3, FOXO1, PABPC1, SAMD5, RUMY3, CIPC, PDZD8, SPRED2, IFT140, ING1, TXNDC9, LMNB1, SP3, PTPN12, BSG, ZBTB7B, KDM6A, TRIM8, CEP170, MRGBP, GRK5, SPRY1, PPP1R9B, LZTS2, RTN4RL2, JADE2, CTTNBP2NL, CDK5, PEX13, TBC1D5, NUFIP2, CDCA2, CCP110, HIPK3, NR6A1, ACSL3, HNRNPR, PCGF2, ACBD5, RNF168, ZNF250, AATF, ASF1A, SLC25A40, EXOSC8, ACTN1, RUMY2, RNF44, NUCKS1, ZNF706, ZNF580, PCM1, FKBP7, ARHGAP11A, CREB1, SHF, KRIT1, PHLPP1, EGR1, MYCBP2, PNRC1, UGCG, TNRC6A, NECTIN1, UBE2H, SAMD10, CEMIP, PSME3IP1, OAZ1, AGTPBP1, MTHFR, ESYT2, PPP2R5E, ELF2, HP1BP3, ARHGAP11B, CAPRIN1, HNRNPK, KLHDC10, SPSB1, SPRY2, ACTN4, PSME4, RABGGTB, ANP32E, TRA2B, PPP4R3A, SCAF4, CA11, BFSP1, NR1D2, SRF, MED13L, FCHSD2, ACTR1A, GAPDH, KIF13A, PFKFB3, QSER1, SEPHS1, U2AF2, MYH9, AGO2, PHF10, MLEC, YTHDC1, ZBTB18, REL, SMG1, TM9SF3, CSK, TXNRD1, PPTC7, FBXO11, C6orf62, USP38, MAN2A1, RICTOR, UVRAG, H2AZ2, CCDC25, FAM53B, GSE1, BAZ1B, CGN, MSL2, PUM2, BARD1, RPL41, MEF2A, CDK17, UBE2D3, CLTC, RCC2, CMC2, PHF21A, HADHA, ATXN1, FKBP3, CCDC6, CERT1, TUBA1B, CUX1, AAK1, KCNMB4, PGP, LARGE1, GOPC, PAWR, HMGB1, KIF26B, VEGFA, CHD7, LGR4, CREB3L2, NBN, KLHL21, ANKRD50, RPS6KA2, KLF13, HNRNPH3, PHIP, CALM1, GGPS1, OSER1, SLC25A32, MLXIP, CDR2, MYO10, STIM2, JMJD1C, CNOT9, ALCAM, PSMB1, RPL12, FOXP4, PPP2R5A, UBE2I, PGAP6, IPMK, SH3GL1, SP1, ERLIN1, HRC, SMAD7, ABT1, ABHD17B, AKTIP, TANC1, CCDC78, DNAH2, RWDD1, TLCD1, AAMP, GINM1, EIF3A, NRARP, DMPK, YY1AP1, PTPRF, BPTF, LDB1, FKBP14, MC1R, ITGA2, BBX, WEE1, FNBP1L, CLCN3, SCAF11, RND3, MRPL40, HIVEP1, CASTOR1, IFRD1, SLC19A2, IVNS1ABP, CSNK1G2, HNRNPLL, TOB2, EIF4A2, LRRC1, DOCK4, NFIA, FBXO7, TRIO, CEBPD, KLHDC2, CUL1, CASP9, ITPRIP, DUSP10, ATAD2B, SLC35F5, HSP90AA1, ERBIN, FAM91A1, HSP90AB1, SETD7, WBP4, PPP4R3B, CNBP, SLC11A1, VEZF1, SAFB2, METTL25B, UBL3, DYRK1A, FRAT2, ANO8, HNRNPF, IL6ST, KIF22, CLK1, ARHGAP12, PANK2, ZNRF2, SH3BP4, GOLPH3, BCL2L1, TERF2IP, TMEM69, ARPC2, CASP3, SLC38A2, CYTH3, CRYZL1, ETS2, GOLIM4, XPO7, SFPQ, SETD5, COX20, VASP, TAF1D, RNF167, UBE2M, ZFP36L1, UFL1, GLUD1, FOXO3, RGMB, MSMO1, ETV5, COP1, FUBP1, MAN1A1, TENT4B, CDKN1A, PPM1B, ATP1B3, ECT2, ROCK2, METTL21A, TMED7-TICAM2, SAP30, SMAD3, PRKD2, FNBP4, C17orf58, RRM2, PRMT1, PTMS, WDR26, MAGI3, SOX4, INTS9, FAM120AOS, MEGF9, TSEN34, CD164, EEIG1, AGPAT1, TMEM65, GNAQ, SYDE2, HMG20A, RERE, ZBTB25, GNAS, VCPIP1, RCOR3, NUDT4, MLLT11, EPB41L1, FOS, SLC44A1, ZHX1, SRSF4, RAB26, BPNT2, ISCU, HIVEP2, FBXL20, STK24, USP3, TEAD1, COQ8B, MAGI1, MAP4K4, GNB1, CTDSP2, JMY, SAMD11, TAB2, ATN1, SGK1, TOB1, ICOSLG, NOA1, UBE2K, WDR77, FBXL19, PAIP1, CDC42BPB, USPL1, RGL2, CEPT1, RFX3, LRCH4, CCNI, ANKRD10, LETM2, PAFAH1B1, LONRF1, FRYL, TRERF1, RFX7, PPP1R12A, LBR, PATZ1, TMEM238, ZFAND5, PRKAR1A, NR4A2, EHD1, ZNF276, TMTC2, SKP1, TOMM70, MYLIP, ZMIZ1, RHBDD3, PLCB3, ARF1, BLTP2, DENND4C, PLAG1, CALM2, GIT1, POP5, TXNDC12, AXL, SPRED1, SLC29A2, KPNA4, RUNX1, SIAH2, POLR2L, ATAD3A, WSB2, ACACA, NEDD4L, SLC12A2, MNT, ZC3H15, RRAS, INO80B, TEAD4, MAP3K1, SHB, ZFC3H1, TGFBR3, MTMR4, SMAD6, MPC2, UBAP2, PPP1CB, SATB1, SMARCA2, DMTF1, STX3, GAB2, MAP3K5, AIRIM, PRPF40A, H1-4, TMEM131L, CSRNP1, CREBBP, NR3C2, ATXN7, LCOR, NOL4L, LRBA, CREBZF, ZCCHC2, ARID5B, CNNM2, UBP1, TMEM51, SPTBN1, FBXL5, FBXW11, DCAF5, AXIN2, KANSL1L, KDM4B, ZBTB7A, NAB1, MYCL, PTCH1, MXI1, SLC30A1, YWHAZ, PIK3R1, ATF3, FAM76B, UTP20, STK11, PARD6B, ATF4, TLK1, TMSB10, COPS5, PLXNA2, KLF12, HSPH1, METRNL, UGP2, HNRNPA2B1, NFE2L2, LNPEP, VPS35, FBXO33, PTPN4, BRD2, POLR2H, PMEPA1, ARID1A, RAB11FIP3, CDKN2C, GLYR1, PAICS, PCMTD1, LUC7L2, TMEM263, CCNG2, TMEM60, PJA2, CCNY, TM2D2, DUSP16, UBTF, MTDH, MSI2, TMEM165, MAN1A2, SERBP1, RNASEK, ITGB1, PPP1R10, USP25, SMARCD3, LAPTM4A, IGF1R, KHDRBS3, HNRNPU, FGF9, WDR74, ANP32B, GSK3B, GNB2, ARFGEF2, H1-0, EEF2, ARF6, ANKRD28, ABL1, PER2, SNTB1, ATXN2, DDIT3, SBDS, LARP1, ADGRL1, LARP4B, KDM6B, SNX5, SS18, NCOA2, FUS, MRPL36, PHF23, ATP1A1, RNF139, INTS6, TRMT1, USP34, NAA50, CHD4, COPZ2, ARHGAP21, BROX, RCOR1, MYC, ATP1B1, CCDC148, ARF4, DDX6, CREBRF, PCF11, SLC25A10, PTBP1, HNRNPDL, RTN4, TBL1XR1, MEX3C, ZC3H4, ALDOA, DDX17, PHF13, PPP1CC, RRBP1, CORO1C, NAPA, PDCD10, ZDHHC14, TSC22D2, BMPR2, WHAMM, DUSP14, PRRG2, HEY1, DUSP6, CASKIN2, KAT6B, NAB2, PICALM, KLLN, TRIM33, CDK4, PDS5B, HAPSTR1, PLK2, PHC2, INO80D, WNK1, NUDCD2, ZFAND6, USP1, CLSTN1, PHF12, ZMYND11, CNKSR3, HNRNPD, IKZF2, IFFO2, DCAF16, RNF145, RBM14, SGMS1, FGD6, EFCAB11, CFL1, VGLL4, RREB1, JADE1, CD63, OVOL2, RPL7, OARD1, CKS1B, SSBP2, PKM, DUSP8, SMIM14, OTUD4, RPS25, STK35, TMEM131, ANKRD11, PPP3R1, TRAF4, ADAMTS6, SLAIN2, BCL11A, YPEL2, ABI1, DYRK2, IRF2BP2, GUCD1, TLE3, POU2F1, FURIN, RBPJ, HMGN1, CNOT6L, LAPTM4B, RNF19A, GCLC, INTS13, JUND, RAP1B, PTP4A1, CDC14A, FBXL14, JUNB, ASXL1, CDC42EP3, GPCPD1, ZFP91, ZNF639, HNRNPA0, EGLN1, CHIC2, GSK3A, CXADR, NFIB, MYBL1, ABTB2, ACAP3, ELOVL6, LDLR, NASP, IRF2, PUM1, ZBTB5, VAV2, GNG12, FARP1, SEMA4C, SIN3A, ST13, SMC4, THRA, FBXO30, NUCLEOLIN, TFAP4, TCP1, ARGLU1, PAXBP1, TSC22D1, ILDR2, CIAO2A, XPO1, DACT3, HBP1, ROCK1, APRT, KCMF1, SRSF2, FHOD1, ANG, ALKBH5, RAD23B, SEC16A, AKIRIN2, ABHD17C, ERF, ATP11A, HDGF, TP53, PROSER1, HNRNPA1, HEXIM1, EIF4G2, VAPA, PLXNB1, REST, EXTL2, NRIP1, LMO4, SLC38A1, MSL1, SKIL, KMT2A, CXXC4, FOSB, BTG1, CPEB2, ARL6IP5, H3C15, MBD4, FBXL15, RELCH, CDK13, ACHE, TCF7L2, MTUS1, PLAGL2, CTNNB1, SLC25A28, MPRIP, MAML3, ANKHD1, RAP2A, PRDX6, CCNE2, CDC42EP4, PDGFC, HNRNPH1, SOS1, CNOT8, CIC, NMRK1, SMAD2, PRMT2IP, PTGR3, HECTD1, ZBTB34, TARBP2, TXNDC16, NFKB1, GSPT1, LRCH1, NFIC, TNPO1, CDKN1B, NCOR2, CSNK1E, MTFP1, RNF11, HDAC2, TAF11, ATL2, ZSWIM6, APOLD1, VAMP4, STT3B, HNRNPL, FIBP, TRIB1, FH, TPR

Column: 13059_2018_1492_MOESM5_ESM.xls-Gene_list-Conserved_cUMRs_genes_1
Genes (912): UFD1, MED6, MRPL17, TMX1, ANKFY1, NOL7, ATRN, ZNF451, ZNF624, SEC24A, ABCE1, GNA12, CANX, AGPAT5, ZNF672, DPH3, ARL5A, ARL2, YAE1, C9orf40, PLPP3, TFB1M, MTRF1, IP6K2, TRAPPC3, XPC, HCN3, ZC3H6, C10orf143, CCDC142, SMIM13, COQ8A, WDPCP, SMC3, BCL2L13, MTF2, STX4, TTC21B, PCNA, AHCYL2, TAB1, RAB1A, COQ10B, SEC24D, KIF21A, ADISSP, BUB1B, RMND5A, CLIP1, EMC3, DNAJC21, PDPR, SLC41A3, SMIM29, SRSF11, GPS2, DBF4B, RSRP1, BBIP1, KCTD10, PPFIA1, TSEN15, CIT, GDAP2, CDAN1, GMPS, IST1, ARPC4, HACL1, KLC4, ATG2B, SOS2, HSPA5, BAG1, LIN7B, FBXL17, RNF7, ARMC6, PFDN4, C1QBP, C2orf69, MCM3, EDEM2, PPP1R12B, GNG5, MYNN, SLC35D1, MRPS15, WDR75, DNAJC13, SYF2, EIF2B5, TRAM1, STIP1, EPC2, VPS26B, NCEH1, PIP4P1, PGBD2, OSBP, C2CD2L, RPGRIP1L, GATAD1, SCAI, SUCLG1, CHERP, TRAPPC10, ME2, ALDH6A1, DCAF1, KHSRP, TIMM23, EI24, RB1CC1, LAMTOR3, TCHP, TRIM24, PCNX4, TIPRL, ELK4, CHTF8, NCKAP1, PLCD1, RLF, KHDRBS1, ZFYVE9, RCN2, CATSPERZ, TSTD2, ZNF852, RPE, SUPT16H, UBE3A, NELFA, DCUN1D4, ARVCF, ATAD2, LYAR, C16orf95, SELENOK, MAP1LC3B, PRRC1, VPS8, C7orf25, PABIR1, HDIP1, CHD1L, AEBP2, EYA3, ITGAV, FICD, SERTAD1, RAB6A, TKT, CRB1, KAT2B, SS18L1, NCOA3, USP36, BLTP3B, VPS33B, SLC25A4, SUMO2, TPMT, TARBP1, TOPORS, L3HYPDH, NDUFV2, IGF2R, LMBRD2, SMARCC1, USP47, RBBP5, ZBTB35, ZDHHC6, LIN9, SUGT1, UHMK1, PLAA, CDC7, UBE2B, FNDC3A, PRKDC, PNPT1, GEMIN7, PRPSAP1, THOC7, ZNF136, RAB11A, CHMP3, CDK7, FNTB, OTUD1, STK39, C1orf174, NDFIP1, ZSWIM8, LIN37, MAPK14, RIOK1, CNOT4, FARS2, CAMSAP2, PEX16, GOLGA5, MRPS7, DNAJC3, GNPTAB, AZIN1, ZNF397, ACP2, NUDCD3, ATP5PF, TKFC, SESTD1, DYNLT2, MBTPS1, DEPDC4, PIP4K2B, AFF1, DCAF11, AFG2B, TRIM27, RDH11, EXOC2, FTCDNL1, CFAP418, CUL2, PSMA2, USP14, PARP8, ATG7, TIGD6, TFAM, SF3B4, SPAST, PKNOX1, PRDM2, APPBP2, CTIF, PANK1, HMCES, NDUFAF5, RNF2, RSRC1, STK17A, SPR, YWHAQ, SIDT2, MTRR, SHCBP1, SFR1, BZW1, HSP90AA1, RPS14, PTPN1, TCTN3, ZRANB2, RASA1, IMPA1, PAK2, CYLD, MAP3K4, ACYP2, SAC3D1, C6orf89, PDIK1L, GTF2A1, CBFB, BAP1, ZSCAN30, TNFRSF21, ATP6V0B, C6orf120, KIN, UBR4, MAPK6, CPLANE2, GORASP1, DNAAF10, NFATC2IP, MICOS10, SAYSD1, IKBIP, WDR12, CEP192, MIA, IPO8, BMP2K, ZNF416, BLOC1S3, KIF20A, ZSWIM6, MRM1, WDTC1, FDX2, LETM1, TMEM242, ZSWIM5, LSM10, ATP6V1D, CNOT10, U2AF1L4, MAPK8IP3, CEBPZ, RNF13, WWOX, RABIF, TIMM8B, MPZL1, ARID3B, TRIM52, VIRMA, ZNF791, MRPL51, TIAL1, RSBN1, AK9, FNIP1, TMEM170A, LMBRD1, FIP1L1, WIZ, SEC11A, DTWD1, BIVM-ERCC5, VPS4B, KICS2, TUBD1, SERF2, RAVER2, CHEK1, TRMT1L, NAMPT, TMX4, TBK1, INO80, TRAPPC13, SEC22C, EIF5, GRINA, PPT1, STK40, ACTR10, TARS3, SRRD, TTC8, RALGPS2, SGSM2, VARS1, NUDT6, NFYB, PRKCI, INTS2, STRBP, RBM33, CAPRIN2, SUV39H2, TRIM26, CAND1, IGFLR1, PSMD9, BDP1, RBM27, PTDSS1, SSU72, RANBP3, PIH1D2, STXBP3, BZW2, RUBCN, ZNF202, HASPIN, CDK8, IKBKB, KRAS, TRNAU1AP, THAP4, LSM5, FANCC, NUDT3, EED, FOXJ3, DUSP3, RNF4, CENPT, CDK19, ZBTB32, RNF103, NLN, GLCE, POLR3E, RAB5B, ABHD17A, ACAD8, TMEM184C, TAF5L, IP6K1, TCERG1, TSC2, THAP1, ARL5B, GTF2E1, UQCC6, STAU2, TMEM267, DNAAF8, RGS5, PPM1G, YTHDF1, TMEM50A, CLPX, NCOA7, ORMDL1, DDX41, SSH2, POLR1A, TOPBP1, SDHB, C2CD3, PDSS1, MRPL46, IREB2, MON1B, LIPT1, HMGCR, INTS4, ASCC3, TBC1D22A, MCRS1, PSMC1, CCNA2, TAF10, CFAP119, CKAP2, PGRMC2, TMEM253, PIERCE1, ISCA1, PPP1R21, SSX2IP, NT5DC1, ZNF593, RRP8, STYX, RXYLT1, RAI1, ARSB, RALB, NSUN2, BICRA, TASOR2, CYRIB, SNIP1, ABCF1, ADD1, EFCAB7, MYL6B, GTF3C4, ARPC5, PPP1R11, PLPBP, C1GALT1, FGFBP3, LRRFIP2, LCORL, PWWP2A, USP6NL, PTPRK, RBM48, PRICKLE4, CAAP1, CLOCK, LSM14B, DNAJB12, DDIAS, EIF4EBP2, RUSF1, PIGK, RPS19BP1, PEF1, SAP130, XRN2, BEND3, PPP1R8, ULK4, TDRD3, PTK2, TRIM37, RTTN, ISOC1, CHURC1, GOSR2, HIRIP3, RAB23, PIAS3, VCF1, ARHGEF7, AKAP3, OMA1, HEXIM2, OTULIN, RETREG2, CNNM3, MED13, C12orf60, MAX, SPTSSA, CDADC1, HARBI1, TM9SF4, DNAJC11, ALG11, SMURF2, EEF2KMT, CTDNEP1, FCHO2, AKIRIN1, NBPF8, TNIP1, MBD1, QTRT2, USF1, CDC42SE2, EIF4A3, DONSON, NR1H2, FAM227A, TULP3, RPL21, AP3M1, CD2BP2, HSPA14, SF1, ZNF146, ASB13, TANGO2, BAZ1A, ZNF281, PHOSPHO2-KLHL23, LSM2, BCKDHB, CCNT2, DPY19L1, ATOSA, ASAH2B, ZNF337, CWF19L2, PSME2, SRSF9, NTN3, AP2A1, ABHD12, BAHD1, BLM, UQCRC2, VTI1B, GRPEL1, ANAPC15, CUL3, QTMAN, AHSA1, DRG1, CPSF6, DIP2A, MND1, ALYREF, OSGEPL1, HERC4, UBQLN4, ZBTB14, CCDC138, AGO3, CEP350, MYO1D, LINS1, ZNF507, INSR, ZNF554, EPM2A, SOCS6, MLF2, NDUFC1, PLEKHB2, ENY2, ARMC8, ZNF721, ADNP2, POP4, RDH14, YME1L1, MOV10, E2F7, TMEM68, HERC6, BBS9, MINDY2, TBC1D2, ATG16L1, ELOA, WASL, ATP5F1E, BRIP1, ADAR, TMEM123, TPM3, ZFAND3, TMEM50B, CHSY1, GPAA1, AVEN, LZIC, TCTA, ZBTB20, PASK, BCAS3, GATB, CDKAL1, PRPF38B, ZNF260, PTPN9, TOP1, BIRC6, MCOLN1, NT5C3A, GAN, DHX35, PKN2, POLR1B, UFM1, NEK4, DIS3, GBA2, RUNX2, MYSM1, ZNF692, B3GALT6, PHLPP2, KATNBL1, C1orf159, STX6, ERC1, CUL5, PSMA7, NUCB2, DEK, SENP8, APEX1, MICU1, APOF, ABCF2, PRCC, MCL1, CCDC14, GATAD2B, PDS5A, POLR2C, HOMEZ, KALRN, FDX1, TMEM258, NKTR, NFX1, C14orf119, NDUFA2, REV1, NFXL1, DNAJC1, ELAC2, PIAS4, SREBF2, ATXN2L, UXS1, CCAR2, PCIF1, GMEB1, ASB3, HSF2, LSG1, ADK, KIAA1958, RIDA, PRADC1, DHX34, ZNF678, C2orf42, ABRAXAS2, TPP2, AK6, ATP6V0A2, SEC61A1, PTPN2, KDELR1, USO1, HEMK2, PSMC3IP, ZNF12, TRAPPC8, UBN2, UBE2R2, DDX24, URGCP, OPA3, UTP18, TMEM218, PDE7A, ADPGK, HACE1, ETF1, ZBTB21, EIF4ENIF1, SLC7A6OS, MPHOSPH9, PCID2, LANCL2, TTC5, CHRAC1, RRM2B, TRMT112, DDX1, ZNF646, CLDND1, TMEM179B, COQ4, SARNP, EIF3M, SNX13, SLTM, GDI2, RSAD1, MTCH1, BLOC1S5, AKAP13, UCK2, MORN5, TTC32, KBTBD3, UBE2J1, TMEM106B, MAP3K3, SPSB3, AFF4, OGFOD2, NOL8, GOLGB1, CTCF, NCSTN, IL1RAP, ALMS1, PSMA3, KATNAL1, RNF138, VPS26A, PALS1, CCT8, PAFAH2, PREPL, LRRC37A3, ITGB1BP1, PGM2L1, DGCR6L, ADAT2, TMEM87B, MED20, H2AX, SERP1, SMC6, PLCB3, ZSWIM9, PIGT, DNAJC25, PCGF5, RNF181, DTL, DDX20, RAB14, LTV1, RAB3GAP2, SNW1, CPEB3, VMA22, RPS27L, DEPDC1B, UCHL5, LYST, THOC3, EZH2, FBXO8, DENND4A, YTHDF2, PHF3, MRPS12, YBX1, SH3GLB1, DIAPH3, ANKRD49, CAMTA1, SCAND1, AGFG2, LRP8, C21orf91, SHARPIN, CRNKL1, PTGES2, THG1L, GEMIN2, AP1AR, COPS8, ZNF2, DDX18, TNPO1, ABITRAM, THRAP3, RIC8B, GTPBP1, TMEM126B, RAP1GDS1, DYNC1I2, CAP2, PMEL, RBM45, TMBIM6, CGRRF1, NUBP1, EMSY, GCDH, SF3B1, RASGEF1B, TRAPPC12, KPNA2, EIF2B2, SNRK, YWHAE, TRRAP, TUBE1, RAB3IP, DNAJC5, UBE2W, EDEM3, UROS, PCBP2, RNF34, ANKRA2, ATRAID, XAB2, RNF111, C11orf58, DEDD2, PTBP2, IFNAR1, UBE2N, ZNF460, PPA1, H2AZ1, ADAM10, RPS19, CCDC40, CCNL2, REPS1, NET1, ANKRD36B, NDUFS7, UBE2Z, PDCD2, SZRD1, KBTBD2, CERS5, MED17, ATP6V1F, RMC1, SCRN2, H4C2, SNRNP40, CCDC61, ERI2, DAAM1, PTCD1, XXYLT1, P4HB, TSTD3P, CGGBP1, ITPK1, SCAMP3, EHBP1, PIK3C3, TEX261, KDM8, ARL2BP, KIF5B, PEX5, PSIP1, SAV1, HIP1R, ZNF425, SPPL3, GPR107, RAF1, TMTC3, ZDHHC5, PABPC4, PANK3, UBE2Q1, GMIP, RAPGEF6, SPPL2A, RTKN2, MTR, IPO4, SLC71A1, ANKRD16, CDV3, MACO1
